Paper: PMC7063795
Source: Rummagene, which extracts columns of genes from supplementary tables. Genes are given as human symbols even where the study used another organism, and not in the table's order.

Column: 40478_2020_908_MOESM1_ESM.xlsx-Supplementary_Table_2-Unnamed_1; 40478_2020_908_MOESM1_ESM.xlsx-Supplementary_Table_10-Unnamed_1
Caption: dorsomedial prefrontal cortex from frozen human brains stored at − 80 °C were included (4**1**)  Additional file 1. Online Resource 1: Supplementary Tables
Genes (19): CALR CASP8 CD1D CD74 DEPP1 EPB41L5 EPHA3 HAL HFE HLA-A HLA-F MTHFD2L PHLDB2 PTEN PTK2 RCC2 SRC TAPBP ZIC4

Column: 40478_2020_908_MOESM1_ESM.xlsx-Supplementary_Table_5-Unnamed_4
Caption: dorsomedial prefrontal cortex from frozen human brains stored at − 80 °C were included (4**1**)  Additional file 1. Online Resource 1: Supplementary Tables
Genes (159): ABCC1 AKAP13 ALDH16A1 ANP32E AOPEP AP2A2 AREL1 ARHGEF10 ARHGEF11 ARRB2 ARRDC2 ASCC1 ATXN1 BCAS3 BOK BTBD17 C5 CADM1 CALU CASP8 CBFA2T2 CBLN2 CBX5 CCNY CDH13 CFDP1 CLIC1 CMBL COL23A1 CPT1A CSNK1E CTNND1 CUX1 CYFIP1 DAPK1 DLG2 DSCAML1 EDARADD EP400 ERI3 EVX1 EYA3 FAM171A2 FBXL16 FBXL2 FLT1 FRMD4A FTCD GJA5 GLI3 GNA12 GNA15 GNB4 GPSM1 GPT GREM1 HAMP HDAC4 HEATR1 HIPK2 HLA-DMB HMGCLL1 HNF4G IL6ST ING2 JAG2 JAZF1 JCAD JPH1 KANK2 KATNAL1 LARP1 LGALS2 LIMK2 LMO1 LPGAT1 LRRC8A LSMEM1 LTBP3 MBTPS1 MCF2L2 MNMIP1 NCS1 NFIA NOTCH1 NUMA1 NUP214 NUTF2 NXN PARD3 PARP10 PBX3 PCTP PEA15 PELI2 PGBD5 PIGX PIM3 PLK5 PLXNC1 PPP2R2B PPP4R3B PRPF6 PRRX1 PTPRN2 RAI1 RARRES1 RHBDL3 RPS6KL1 RPTOR RYR1 SACK1G SCAF1 SENP3 SH3BP4 SLC25A29 SLC26A9 SLC38A10 SNED1 SNRPG SRSF10 SUN1 SWAP70 TAC1 TANC1 TARS1 TBC1D16 TBC1D20 TIMP2 TLNRD1 TMEM178B TNXB TOB2 TPGS1 TRABD TREH TRPM8 TTC39A TUBGCP6 UBD UCHL5 UNC93A VARS2 VAV3 VPREB3 VPS13D XRCC3 YES1 YLPM1 ZAR1 ZBTB20 ZC3H3 ZFP57 ZFPM2 ZIC4 ZMIZ1 ZNF236 ZNF331 ZNF821

Column: 40478_2020_908_MOESM1_ESM.xlsx-Supplementary_Table_6-Unnamed_4
Caption: dorsomedial prefrontal cortex from frozen human brains stored at − 80 °C were included (4**1**)  Additional file 1. Online Resource 1: Supplementary Tables
Genes (130): ACAN ANKRD11 ANKRD55 AQR ARHGEF4 ARNT2 ASPSCR1 ATF6 ATP5F1A AURKAIP1 B3GALT4 BCL6B BICRA C12orf43 C1QL4 CA14 CASZ1 CD81 CDH23 CELF1 CHD8 CIT CLDN19 CNOT4 COL22A1 CORO2B CTDSP1 DAB2IP DENND3 DHX15 DIPK2A DRC4 DVL1 DYRK1A ELOB EMID1 EMILIN2 ESRRG FLOT1 FNIP2 FRY GATD3 GCC1 GCH1 GPC5 GPR137B GRXCR1 GUCA2A HDLBP HHIPL1 HLX IBTK ING5 IRF6 JAKMIP2 KCNQ2 KDM7A KDM8 KIAA1614 KIF26B LRRC17 LY6D MEGF6 MEI1 MEIS1 MORN1 MYCL MYO1C MYO7B NADSYN1 NAP1L5 NCKAP1 NEK3 NHSL3 NKX6-3 NPHP4 OR2T6 OR52I1 PGAM2 PINX1 PLCD3 PNKD POSTN PPP1R11 PPP4R2 PRAG1 PREP PRRT3 RAD52 RARA RERE REXO1 ROR1 RPL36 SCT SDK2 SEC16A SEL1L SELENOM SLC16A4 SLC25A26 SMARCA2 SNAPIN SPIN1 SPTBN4 SRA1 ST8SIA2 SUCLA2 SYNGR1 TAP2 TATDN1 TBCD TBX5 TET3 THUMPD2 TMEM139 TMEM256 TMEM50A TNRC6A TRIM33 TRNT1 TSKU UBE2QL1 UBE3D UNK VAV2 XRCC3 ZBTB22 ZFR2 ZNF395

Column: 40478_2020_908_MOESM1_ESM.xlsx-Supplementary_Table_8-Unnamed_5; 40478_2020_908_MOESM1_ESM.xlsx-Supplementary_Table_8-Unnamed_14
Caption: dorsomedial prefrontal cortex from frozen human brains stored at − 80 °C were included (4**1**)  Additional file 1. Online Resource 1: Supplementary Tables
Genes (21): ALDH16A1 AP2A2 CLIC1 COL23A1 CUX1 CYFIP1 DAPK1 GPSM1 HDAC4 LTBP3 NXN PARD3 PGBD5 PTPRN2 RAI1 RPTOR TANC1 TIMP2 TNXB ZAR1 ZC3H3

Column: 40478_2020_908_MOESM1_ESM.xlsx-Supplementary_Table_9-Unnamed_4
Caption: dorsomedial prefrontal cortex from frozen human brains stored at − 80 °C were included (4**1**)  Additional file 1. Online Resource 1: Supplementary Tables
Genes (87): ABCC5 ACBD4 ADAMTS16 APCDD1 ARSG ASIC1 BRSK2 CAMK1D CAMKMT CAPS2 CCN4 CDH23 CIZ1 COBL COL23A1 COLEC11 CROCC CSTPP1 DAGLB DCST1 DGKI DOCK4 DPP6 EHBP1 ESPNL FKRP GATB GPR156 GRM8 HIP1 HIVEP2 HLA-DQB2 HTATIP2 HTR3D IL2RA IQCE JAK2 KCNAB2 KHDRBS2 KIAA0319 LCE4A LDHC LMAN2 LTBP3 MCAT MOBP NAV3 NFRKB NPC1L1 NSMAF NT5DC3 PCBP3 PCIF1 PDIA5 PLB1 PLGRKT PON1 PRELID3A PRRC2A PRX PYY QRFP QSOX2 QTMAN RBMXL2 RRP15 RUBCNL SAMD4A SARDH SDK1 SEZ6 SHROOM3 SIK3 SLC24A4 SLC35B4 SMYD4 SRP9 TAB2 TAFA5 TBC1D14 TCF12 TECTA TRAPPC9 TSLIG3A TTC7B VWF ZNF594

Column: 40478_2020_908_MOESM1_ESM.xlsx-Supplementary_Table_11-Rydbirk_et_al_Epigenetic_modulation_of_AREL1_and_increased_HLA_expression_in_brains_of_Multiple_system_atrophy_patients
Caption: dorsomedial prefrontal cortex from frozen human brains stored at − 80 °C were included (4**1**)  Additional file 1. Online Resource 1: Supplementary Tables
Genes (10): COQ2 ELOVL7 GBA1 LRRK2 MAPT PARK7 PINK1 PRKN SLC1A4 SNCA

Column: 40478_2020_Article_908.nxml--Fraction
Caption: agnostic approach by investigation of functional epigenetic modules. All modules are summarized in Table **3**  Functional Epigenetic Modules5mCELNMDFITNFDNMT3BVAMP85hmCSNRPBSSTR3ITGA4ZBTB16
Genes (9): DNMT3B ELN ITGA4 MDFI SNRPB SSTR3 TNF VAMP8 ZBTB16
